Paper: PMC12717343
Gene lists read by software from the paper's tables and supplementary files (Rummagene). Names were converted to human gene symbols, whatever the organism studied; row order is not kept.

Column: 12672_2025_4054_MOESM6_ESM.xlsx-Sheet1-Table_S4_277_genes_filtered_by_a_thresholds_of_MM_0_7_and_GS_0_5
Genes (276): SHCBP1, PRIM2, UBE2S, SPATS2, HMMR, UBE2C, TEDC2, MELK, METTL6, TOMM40L, PARPBP, STMN1, GMNN, SPC25, RAD54B, USF1, NCAPH, ANKRD52, TRMT1, ARHGAP11A, NEK2, CKAP2L, ARHGEF39, ACBD6, KIF20A, CCHCR1, PBK, TMEM79, XRCC3, EFNA4, PYGO2, C1orf35, HJURP, HDAC11, NAT9, SF3B4, TMEM120B, FLAD1, KIF14, C14orf93, CCNA2, TRIM45, DSN1, MCM6, ANAPC7, ABCC10, PACC1, TRAIP, ANKZF1, FBF1, RAB24, TTK, CBX8, CEP131, EME1, IP6K1, DHPS, CENPF, TICRR, KIF18A, CCT3, KHDC4, TCF19, GINS1, IQCC, EXO1, MYBL2, CENPL, EDC3, CHAF1A, ANLN, DUSP28, CENPK, GTSE1, CDCA3, SNRPE, TRAF2, DTL, TBC1D31, WDR62, NSUN5, ALKBH6, B3GALNT2, LIN37, RECQL5, CDT1, NELFE, MARK4, DENND4B, UHRF1, MSTO1, PEA15, ZNF341, PPM1F, E2F2, CDKN2C, DDX39A, DHX34, PCNX3, PTTG1, DNAJB11, ASF1B, SKA3, TRIM11, CDC25C, USP21, IRGQ, CDH24, CLSPN, CHTF18, VPS33A, KAT2A, CDKN3, AJM1, ERCC6L, BLOC1S3, DIAPH3, CDK5RAP3, SLC26A6, ANKS3, CDK1, C21orf58, MXD3, KIF18B, PYCR2, ZNF7, FBXO43, EHMT2, NOL12, CENPE, DTYMK, KIF15, DDX41, CDCA2, CENPW, DNAH14, DXO, RTL10, RFC4, PLOD3, TOP2A, CNIH4, VPS45, SNRNP70, FAAP24, MANBAL, ORC1, ILF2, CCNF, TBC1D16, RDM1, CEP250, DDX49, CENPU, ZNF696, KIF2C, RABIF, FANCI, CUL7, CDCA5, UQCC6, NABP2, BUB1, NR2C2AP, SCNM1, HMGXB3, AURKA, TONSL, MRGBP, FANCD2, ENTREP3, NDC80, SMG9, FLVCR1, AP5Z1, TMEM106C, PLK1, ATRIP, SGO2, MKI67, E2F1, MTFR2, FAM111B, RACGAP1, CENPA, SPDL1, KIF23, UFD1, ZNF775, PIGC, RRM2, RFXANK, ASPM, CEP55, C5orf34, AURKB, SCRIB, POLQ, PPOX, TROAP, SKA1, CDC6, ZNF251, PCGF1, BUB1B, ZNF692, FEN1, TRIP13, FOXM1, CASTOR2, KIFC1, DLGAP5, KCTD7, CCNB2, PRKRIP1, SGO1, HAUS5, EZH2, SMG5, DSCC1, ZSCAN2, BIRC5, CDC45, TEPSIN, PIGU, E2F7, KRTCAP2, PRCC, NPLOC4, ZWINT, CENPI, DEPDC1, CCNB1, MCM10, SCAMP3, E2F8, JRK, LRRC14, PPP2R3B, CDC20, ATP6AP1, ORC6, MCRS1, SACK1D, CDCA8, C8orf33, NUDT1, PKMYT1, ZNF335, XRCC2, RECQL4, SAC3D1, CENPH, NCAPG, DPH7, TTC13, CENPM, UBE2T, SANBR, SPC24, NEIL3, TARBP1, VPS72, TIGD5, NUF2, FBXL18, KIF4A, STIL, ZFP41, TK1, ZNF526, UCK2, IQGAP3, TIGD1, STX10, KMT5C
